Gene lists read by software from the paper's tables and supplementary files (Rummagene). Names were converted to human gene symbols, whatever the organism studied; row order is not kept.

Genes (8): KLF10 PER3 SENP3 NPAS2 CSNK1E BMAL1 CRY2 REV1
Column: nihms729988.nxml--Unnamed_0
Caption: hits in each gene with good imputation quality [r2 > 0.8] are shown in **table 3**  Associations between the Top Imputed SNP in Each Gene with Good Imputation Quality (r2 > 0.8) and EOC Incidence OverallBMAL1CRY2CSNK1EKLF10NPAS2PER3REV1SENP3TIMELESS

Genes (9): BMAL1 KLF10 TIMELESS PER3 REV1 NPAS2 CRY2 SENP3 CSNK1E
Column: nihms729988.nxml--Gene

Paper: PMC4722961
